Paper: PMC2687703
Gene lists read by software from the paper's tables and supplementary files (Rummagene). Names were converted to human gene symbols, whatever the organism studied; row order is not kept.

Column: bcr2215.nxml--Symbol
Caption: We generated two MDA-MB-**2**  Genes modulated as a consequence of CD146 downmodulationDNA microarrayLIPGMCAMFPR1CYP1B1FN1SORCS2FLJ20160LTBP1HES1AIM1MFAP2HIPK2CALD1NAV1NFICTGFBITRIM59NFAT5APCDD1LGARNL4PCMTD1Multiplex quantitative RT-PCRKALRNPREX1VAV1FGD4RHOVCCL5ITGB3CXCL16THBS1CXCR4ITGB4CD44ITGA2ROCK2ITGA6VIMARHGEF11BCL7ADEF6TNK2CXCL10
Genes (40): CD44 ITGB4 PREX1 NFAT5 ARHGEF11 RAP1GAP2 DEF6 TRIM59 HIPK2 SORCS2 ROCK2 BCL7A CXCR4 TNK2 KALRN ITGB3 VIM CXCL16 PCMTD1 CALD1 NAV1 LIPG VAV1 NFIC CYP1B1 FGD4 LTBP1 FPR1 MFAP2 CCL5 THBS1 MCAM RHOV FN1 HES1 APCDD1L ITGA2 ITGA6 CXCL10 TGFBI

Column: bcr2215-S2.doc-0-Supplementary_table_2_Primers_siRNA_and_shRNA_used_in_this_study
Caption: Total RNA was isolated from 1 × 106 to **2**  Additional file 2A Word file containing information about the sequences of primers used in quantitative RT-PCR and sequences of siRNAs and shRNAs  Click here for file
Genes (16): CALD1 NFIC FPR1 LTBP1 CYP1B1 FN1 TRIM59 MFAP2 LIPG MCAM HES1 TGFB1 NFAT5 SORCS2 NAV1 HIPK2

Column: bcr2215-S3.doc-0-symbole
Caption: addition, the expression of 180 adhesion, migration and cytoskeleton genes (see Additional data file **3**)  Additional file 3A Word file containing a table that presents the genes tested by quantitative RT-PCR  Click here for file
Genes (181): BCR RHOC PARD6A RPS6KB1 DGKD PLCB2 PAK1 VAV2 RHOD ARHGEF11 IQGAP1 CCL11 RIPK2 CCR10 XCL1 RHOJ MIF CCL24 DNMBP AKAP13 CCR4 ITGB1 CXCL8 BCL7A TIAM2 ARHGEF7 RHOG CCR2 TIAM1 RND3 MSN ITSN2 CCR5 RND1 USP11 CCR1 PF4 KALRN SLIT3 MAP3K11 RAC3 ITGAE CXCL16 RTKN RHOT2 CXCL12 CXCR4 CD9 CD151 THBS1 CCL19 HPRT1 ITGA7 RHPN2 PKN1 LIMK1 NCK1 DOCK2 ITGB3 CDC42 DEF6 RND2 ITGB2 RHOF ITGA3 ITGB4 SNX24 ACTB RHOBTB1 RRAGD ECT2 DIAPH1 ARHGEF12 PAK3 PAK4 RHOU XCR1 CCL4 ITGAV FARP2 MCF2 CCL3 RHOT1 ITGA1 CCL2 DOCK9 ARHGEF4 CXCL13 PAK2 CX3CR1 RHOV DIAPH2 CCR6 VAV3 CXCL11 CCL17 CCL20 ARHGEF1 ITGAL CXCL10 CD63 ITGA4 CXCR3 CCL8 CCL28 TNK2 FSCN2 MCAM SELPLG FGD1 NET1 CD44 FGD3 EZR CCR8 ITGB7 CCL7 RASGRF2 SELP ITGA6 MAP3K1 CD81 SOS1 NCK2 GAPDH PECAM1 ITGB5 CXCR2 ZYX FGD4 CD47 TRIO CCL25 CCR9 CXCR6 CXCL5 CXCL1 ITGA2 SYNJ2 RHOA RHOQ PPP1R12A ITGA5 CCR3 ROCK2 RHOBTB2 ITGA2B RAC2 CCL1 PREX2 LTB4R RHOB CCR7 ACKR1 ITGB6 ITGB8 CXCL9 PTGDR2 CD37 SELL ITGA8 CCL21 ROCK1 CCL5 RAC1 ITSN1 CCL22 ABRA CXCR5 SOS2 CX3CL1 DBNL MAP3K10 ITGAX VAV1 ARHGEF2 CCL27 WAS ITGAM CXCL14 RHOH
